Paper: PMC11255397
Gene lists read by software from the paper's tables and supplementary files (Rummagene). Names were converted to human gene symbols, whatever the organism studied; row order is not kept.

Column: DataSheet_2.xlsx-ILC1-LT_vs_healthy-Unnamed_0
Genes (114): VSIR, GAB2, NCOR2, CCND2, STAT5A, KLRB1, TRIB2, CD300A, RGS1, ZBTB16, ITGAM, CD7, CD3E, TNFRSF25, CD52, TGFB1, IL4R, CD74, LIPA, RORA, TNFSF10, IGBP1, IFITM2, SELPLG, DUSP2, ICAM1, LAP3, PIK3IP1, ITGA4, FOXO3, GAPDH, IL2RB, CTSD, FYN, CD3D, CD247, NCR3, STAT6, PDIA6, FYB1, ARL4C, S100A10, BIRC3, CD69, KLRG1, IL32, EGR1, BTG1, IFITM3, JUNB, CNOT2, APOBEC3G, PTGDR2, HMGB2, DPP4, IER3, XBP1, ANXA5, BIN2, DUSP1, CD44, LGALS1, VPS28, RIPOR2, FTH1, GATA3, FOSB, SELL, CASP5, IFNGR1, MYC, ITGAE, JUN, BAX, TRAT1, STAT4, IL23R, ZAP70, IL18R1, CXCR4, CD48, LAMP1, HLA-A, KLRK1, STAT3, LAT2, ITK, TSPAN32, PCNA, CD37, LAT, MYO18A, PIK3AP1, RUNX3, IKZF1, CD63, RPN2, LEF1, YBX3, LCK, LTA, NAMPT, PTPRC, ITGB7, GNAI2, IL7R, GIMAP2, CTSW, TCF7, CD6, SPOCK2, ITGB2, LTB, SLAMF1

Column: DataSheet_2.xlsx-ILC2-LT_vs_healthy-Unnamed_0
Genes (116): JUNB, LAP3, PDIA6, TNFSF10, TRIB2, GATA3, IL2RB, HMGB2, PIK3IP1, XBP1, DOCK8, CD74, IL2RA, DUSP2, PIK3AP1, IL7R, LGALS1, YBX3, CD63, CXCR4, IFNGR1, NCR3, STAT4, CASP5, GIMAP2, JUN, LTB, VPS28, ZAP70, IGBP1, IFITM2, LAT, CD48, FOXO3, ANXA5, SELL, GAPDH, EGR1, RGS1, NAMPT, IL18R1, CNOT2, ITGA4, KLRG1, IL32, TCF7, HPGDS, KLRB1, SLAMF1, CD69, TNFRSF25, LAT2, RUNX3, LEF1, FYB1, STAT5A, ITK, S100A10, CD44, PCNA, NCOR2, RIPOR2, IL4R, IER3, SELPLG, ITGAE, PTGDR2, BTG1, BAX, GNAI2, LAMP1, STAT3, TRAT1, BIN2, VSIR, GAB2, ITGB7, TSPAN32, CD300A, CD52, CTSW, STAT6, CD247, ITGAM, CCND2, DPP4, IFITM3, CD37, IL23R, LCK, RPN2, FYN, ITGB2, LIPA, MYC, CD7, BIRC3, PTPRC, FTH1, ZBTB16, DUSP1, CTSD, FOSB, MYO18A, ARL4C, ICOS, APOBEC3G, LTA, KLRK1, LGALS9, TGFB1, RORA, SPOCK2, ICAM1, IKZF1, HLA-A

Column: DataSheet_2.xlsx-ILCp-LT_vs_healthy-Unnamed_0
Genes (118): CCND2, LGALS1, YBX3, XBP1, CTSD, DUSP1, CD63, TNFRSF25, FYN, ZBTB16, LEF1, TGFB1, RUNX3, CD247, MYO18A, RIPOR2, FOSB, LAT, SPOCK2, CTSW, EGR1, ITGAE, BIRC3, CNOT2, BIN2, PTPRC, CASP5, NCR3, SELL, DOCK8, PIK3IP1, CD37, CD300A, ITGAX, IFITM2, HLA-A, GAPDH, FTH1, RORC, CD48, IL4R, TCF7, KLRB1, CD74, LAMP1, IFITM3, PIK3AP1, ARL4C, STAT5A, IL2RA, GATA3, HMGB2, CBLB, IER3, KIT, ITGAM, IGBP1, DUSP2, CD69, LAT2, RPN2, APOBEC3G, TRIB2, FOXO3, FYB1, RORA, BAX, PDIA6, VSIR, TNFSF10, ZAP70, TSPAN32, LCK, CCR7, IL18RAP, LIPA, IL32, IL2RB, CXCR4, ICAM1, VPS28, JUNB, IL7R, ITGA4, KLRK1, LYN, CD44, SELPLG, IKZF1, ANXA5, NCOR2, ITGB2, CD52, RGS1, GNAI2, CD3E, STAT3, NAMPT, FCER1G, LTB, GIMAP2, ITK, IL23R, STAT6, S100A10, PCNA, TNFRSF4, CASP3, ITGB7, IL18R1, CD7, LGALS3, LAP3, IFNGR1, JUN, LGALS9, BTG1, LTA

Column: Table_1.docx-1-Table_S2_Fluorochrome-conjugated_antibodies_used
Genes (12): PTPRC, IL3RA, CD34, CD4, IL7R, KLRD1, CD33, CD19, KLRB1, CD14, CD8A, CLEC4C

Column: Table_1.docx-3-Table_S4_AbSeq_oligonucleotide-linked_antibodies_utilized
Genes (19): IL7R, KLRK1, NCAM1, PTPRC, CD8A, KLRD1, CD19, CD33, IL3RA, CLEC4C, NCR2, CD14, KLRB1, SELL, CD4, CD69, CD34, PTGDR2, KIT

Column: Table_1.docx-4-Table_S5_BD_Rhapsody_extra_panel
Genes (30): CD40LG, HLA-DRB3, HMGB2, HPGDS, SEMA7A, TNFRSF1B, GATA3, XCL1, SERPINE1, CCNB1, SPOCK2, CLEC2D, IL9R, ITGB7, IL6R, TK1, FBXO22, FOXO3, ITK, IER5, CASP3, GPR15, PECAM1, PYCR1, IL26, BDNF, IL12B, CXCL12, SLAMF1, OAS1
